Paper: PMC3123159
Gene lists read by software from the paper's tables and supplementary files (Rummagene). Names were converted to human gene symbols, whatever the organism studied; row order is not kept.

Column: mv-v17-1624.nxml--Gene
Genes (16): FGFR2 FOXE3 SOX2 EYA1 B3GLCT PITX3 MAF PAX6 RAX DCN VSX1 KERA TFAP2A CYP1B1 PITX2 SLC4A11
